Paper: PMC7161353 (part 2 of 4)
Gene lists read by software from the paper's tables and supplementary files (Rummagene). Names were converted to human gene symbols, whatever the organism studied; row order is not kept.

Column: supp_073353.119_Supplemental_Tab_S2.xlsx-A549_CE-geneSymbol
Caption: Supplemental Material
Genes (933): AAGAB, ABCB9, ABCC1, ABI1, ABL2, ABLIM1, ACBD4, ACIN1, ACLY, ACOX1, ACTR3B, ADA, ADAM15, ADAM22, ADAM32, ADAMTS13, ADARB1, ADAT1, ADCK1, ADGRE5, ADGRG6, AFAP1L2, AFG2B, AGO1, AHI1, AHRR, AKIP1, AKR1C2, ALG13, AMDHD2, AMMECR1, AMMECR1L, AMOTL1, ANGEL1, ANK1, ANKRD10, ANKRD13D, ANKRD26, ANKS1A, ANKS3, ANO10, ANXA2, ANXA4, AOPEP, AOX1, AP1G1, AP1S2, APAF1, APLP1, APP, ARFIP1, ARHGAP11B, ARHGAP26, ARHGEF11, ARHGEF25, ARID1B, ARL13B, ARMC10, ARMC8, ARMH1, ASAP1, ASB1, ASB8, ASIC3, ASPH, ASPM, ASXL1, ATAD2B, ATF2, ATG10, ATG9A, ATP13A3, ATP5MK, ATP7B, ATPAF2, ATRNL1, ATXN2L, ATXN7, AUH, AXIN1, AXIN2, BARD1, BAX, BBOF1, BCLAF3, BCOR, BFSP1, BMP1, BNIP2, BORA, BPNT1, BPTF, BRAF, BRCA1, BRD8, BRSK2, BTBD10, BTBD3, BTF3L4, BTN2A1, C3orf18, C3orf38, C5orf34, C8orf58, C8orf88, CAD, CALCOCO1, CALM2, CAMK2G, CAMKK1, CAMKK2, CAMTA2, CANT1, CAPN12, CAPRIN2, CARD8, CARF, CARS1, CASK, CAV2, CCDC138, CCDC150, CCDC163, CCDC25, CCDC32, CCDC57, CCDC66, CCDC74A, CCDC80, CCM2, CCNDBP1, CCNF, CCNL1, CCNL2, CCNQ, CCP110, CCPG1, CCSER2, CCT3, CD44, CD47, CD59, CDC14B, CDC25C, CDC42, CDC45, CDCA3, CDCA7, CDK10, CELF1, CENPE, CENPL, CENPO, CEP128, CEP192, CEP295, CEP44, CEP57, CEP57L1, CEP63, CEP97, CFAP44, CHD3, CHIC1, CHKA, CHN1, CHTF18, CHTOP, CIZ1, CLN6, CNKSR3, CNN2, COA1, COBL, COL4A3, COMTD1, COP1, COPZ2, CP, CPEB2, CPEB4, CPLANE1, CRACD, CRBN, CSDE1, CSGALNACT2, CSNK1D, CSPP1, CTBP2, CTC1, CTTN, CUL7, CYB561D2, CYBC1, CYFIP2, CYRIB, DALRD3, DCAF6, DCBLD2, DCLRE1C, DCUN1D2, DDA1, DDX19B, DDX31, DDX55, DENND1A, DGKA, DGLUCY, DHRS11, DHRS4, DIP2A, DIP2B, DIS3, DMAC2L, DMKN, DMPK, DNAAF11, DNAH11, DNAH14, DNAH3, DNAJC13, DNAJC4, DOCK9, DPH7, DPP8, DPY19L4, DRC4, DSE, DSTYK, DUS1L, DUSP16, DXO, DYNC2H1, ECHDC1, ECI2, EDA2R, EDC3, EEF1AKMT1, EEF1D, EEF2KMT, EFCAB13, EFHB, EFNA3, EHBP1, EHBP1L1, EIF2AK4, EIF4E2, EIF4ENIF1, EIF4G1, ELMOD3, ELP6, EML4, ENAH, ENC1, ENDOV, ENGASE, ENOSF1, ENOX2, ENTPD6, ENTR1, ENTREP3, EOLA2, EPB41L1, ERMARD, ESYT2, ETFRF1, ETV4, EXD3, EXO1, EXOC6B, EXOC7, EXOG, EZH1, FAHD2B, FAM111A, FAM131A, FAM13A, FAM13B, FAM149B1, FANCL, FASTKD1, FBRS, FBXO16, FBXO31, FBXO38, FBXO44, FBXW7, FBXW8, FCHSD1, FER, FGD4, FGFR1, FGGY, FHL2, FIRRM, FKBP5, FLNA, FLOT2, FLRT3, FMNL3, FN1, FNTA, FOCAD, FOSL1, FPGS, FRMD3, FSD1L, FXR1, GABPA, GAL3ST1, GALK2, GAPVD1, GATAD2A, GBA2, GGCT, GLS, GLT8D1, GOLGA3, GOSR1, GPATCH4, GPCPD1, GPHN, GPR137, GPR137B, GRAMD4, GRHPR, GRIPAP1, GRK3, GSAP, GSTK1, GUCD1, GUSB, HACL1, HAUS2, HCFC1R1, HDAC7, HDAC8, HDHD2, HEATR6, HECTD2, HECTD4, HEMK1, HEMK2, HERC3, HEXD, HFE, HIKESHI, HIPK2, HIPK3, HMBOX1, HMGCR, HMGN1, HNRNPC, HPS5, HROB, HSD11B1L, HSPA12A, IDH3A, IFT140, IFT20, IGF2BP2, IGHMBP2, IKBKE, IL6R, IMMP2L, ING3, INPP4A, INTS8, IP6K2, IQCB1, IQSEC2, ITGB1, ITPR1, ITSN1, JARID2, JMJD8, KAT5, KATNIP, KCTD15, KDM1B, KDM8, KDSR, KHK, KIF13A, KIF14, KIF16B, KIF21A, KIF23, KIFAP3, KIFC3, KLC1, KLHDC4, KLHL18, KMT2C, KMT5C, KNL1, KSR2, KTN1, LAMA3, LATS1, LCOR, LDAF1, LGALS3, LIMCH1, LIMK2, LITAF, LMF1, LPGAT1, LPP, LRCH3, LRCH4, LRP8, LRR1, LRRC14, LRRC23, LRRC56, LSM14B, LSS, LTBP1, LTBP3, LTBP4, LYRM1, MACF1, MADD, MAN2A2, MAP2K4, MAP3K10, MAP3K9, MAP4K4, MAP7, MAPKAPK2, MAPKAPK5, MAPKBP1, MAPT, MARCHF7, MAST2, MATN2, MBIP, MBNL1, MCM8, MCPH1, MCRIP2, MDC1, MED14, MED20, MEF2D, MEGF6, MEIS3, MELK, METTL26, MFF, MFSD11, MFSD12, MGAT5B, MICAL3, MIGA1, MIPOL1, MIS12, MIS18BP1, MMS19, MORF4L2, MORN4, MOV10, MPDZ, MPI, MPND, MRI1, MRPS28, MSANTD4, MSH3, MTCP1, MTERF1, MTHFD2L, MTIF2, MTMR11, MTMR12, MTMR6, MTO1, MTUS1, MUTYH, MYO18A, MYO1B, MYO6, MYO9A, MYSM1, NADK, NAP1L1, NAP1L4, NASP, NAV1, NAV2, NBPF15, NBR1, NCALD, NCOA1, NCOA7, NCOR2, NDEL1, NEK4, NEMF, NEU3, NEURL4, NFATC3, NFYA, NIN, NKIRAS2, NME6, NOL4L, NOL8, NPR1, NR1H3, NRCAM, NRIP1, NTAN1, NUBPL, NUF2, NUMA1, NUP54, NVL, OAZ1, OBSCN, OCEL1, OCLN, ODF2L, OLA1, OMA1, OPA1, OPLAH, OS9, OSBPL1A, OSCP1, P2RX4, P3H1, PABPC1L, PACRGL, PACSIN3, PANK1, PAPOLA, PAQR5, PAQR6, PARD3, PARP11, PARP12, PARP6, PATZ1, PBX1, PCBP4, PCGF1, PCGF6, PCK2, PCM1, PCNP, PCNT, PCSK7, PDE7A, PDE8B, PDGFC, PDXK, PEAK1, PEDS1, PELI3, PER3, PEX2, PFKL, PGAP2, PHACTR2, PHF14, PHF6, PHKA2, PHYKPL, PI4KB, PIGF, PIKFYVE, PILRB, PIP5K1A, PKIB, PLAAT3, PLAGL1, PLCB4, PLEKHA1, PLEKHA6, PLEKHB2, PLEKHH2, PLEKHH3, PLEKHM1, PLK3, PLK4, PLOD2, PLPP1, PMM1, POC5, POLDIP3, POLN, POLR2J, POMGNT1, POMT1, POMT2, PPCDC, PPIA, PPIL3, PPIL6, PPIP5K2, PPOX, PPP6R2, PRDM11, PRDM5, PREB, PREPL, PRIMPOL, PRKAB2, PRKDC, PRKX, PRORP, PROS1, PRPF18, PRPF39, PRPF40B, PRPSAP2, PSD4, PSPH, PSTK, PTBP2, PTK2, PTPN3, PWWP2A, PXDN, PXMP2, PYROXD1, QTMAN, RAB27A, RAB40B, RAB9A, RABEPK, RAD51AP1, RAD54B, RAI14, RANBP17, RANBP3, RAP1B, RAPGEF2, RBBP4, RBCK1, RBIS, RBM39, RBM6, RBPJ, RDH13, RDM1, RELL2, REV1, REV3L, RHOT1, RIC1, RIT1, RLIG1, RNF170, RNF7, RNF8, RNH1, ROGDI, RPAIN, RPGR, RPL17, RPP14, RRN3, RTN4IP1, RWDD4, SAC3D1, SANBR, SAP130, SAP30L, SAR1A, SASH1, SAXO6, SBNO2, SCAMP2, SCARA5, SCARB1, SDR39U1, SEC16A, SEC22B, SEC31A, SELENOF, SEMA4F, SENP6, SENP7, SERPINB6, SESTD1, SETD5, SETMAR, SETX, SH3BGR, SH3GLB2, SHOC2, SHPRH, SIGIRR, SIGMAR1, SIRAL2, SIRT6, SIRT7, SKA2, SKA3, SLAIN2, SLC12A4, SLC16A4, SLC24A1, SLC25A14, SLC25A36, SLC25A43, SLC27A1, SLC29A2, SLC2A11, SLC2A8, SLC33A2, SLC35A3, SLC35D4, SLC38A9, SLC39A13, SLC68A1, SLC6A8, SLC9D1, SLMAP, SLX4IP, SMAD2, SMAP1, SMC6, SMIM29, SNX14, SNX5, SPAG9, SPDL1, SPIDR, SPIN1, SPIRE2, SPOP, SPRED2, SPTAN1, SRPX, SRRM1, SRSF10, SRSF11, SSBP4, SSH1, SSH3, SSX2IP, ST3GAL3, ST7L, STAG1, STRN, STX18, STX3, STXBP4, STYXL1, SUGP2, SUPT20H, SYNC, SYT17, SYTL2, TAB3, TADA2A, TAF1D, TAMM41, TARBP1, TARS2, TASOR2, TASP1, TATDN3, TBC1D20, TBC1D4, TBC1D5, TBL1XR1, TCAIM, TCTN2, TEDC1, TESK1, TET3, TEX10, TEX22, TEX30, TFIP11, THTPA, TK2, TLE4, TLK2, TM2D1, TMBIM6, TMC6, TMCC1, TMEM14B, TMEM161A, TMEM175, TMEM248, TMEM263, TMEM267, TMEM63B, TMEM74B, TMEM97, TNFSF10, TNIP1, TNK2, TNRC6B, TOM1L1, TOP6BL, TOPORS, TOR1AIP2, TOR2A, TOR3A, TP53I3, TPD52L2, TPPP3, TPRA1, TRAF3, TRAPPC2, TRERF1, TREX2, TRIM5, TRIM68, TRIP11, TRMT2B, TRPC1, TRPT1, TSC22D2, TSEN2, TSLIG1, TSLIG3C, TSNARE1, TTC12, TTC23, TTC31, TTC33, TTC7B, TTLL5, TTPAL, TUSC3, TUT4, TXNRD3, TYK2, TYMP, TYSND1, UBC, UBE2D4, UBE2F, UBE2Q2, UBE3B, UBE3D, UBE4A, UBR3, UBR7, UBXN11, UBXN7, UCKL1, UGP2, ULK3, UNK, UQCRH, USP33, USP35, USP47, USP8, UXS1, UXT, VAX2, VCF1, VCPKMT, VEZT, VLDLR, VPS13A, VPS26C, VPS29, VPS36, VPS54, VRK3, VSIG10, WDFY3, WDR35, WHR1, WSB1, XIAP, XRCC2, YEATS4, YIPF1, YIPF2, YLPM1, ZBTB1, ZBTB20, ZCCHC10, ZCWPW1, ZDHHC7, ZFAND4, ZFP1, ZFX, ZFYVE19, ZMIZ1, ZMIZ2, ZMYM5, ZMYND11, ZMYND8, ZNF140, ZNF17, ZNF185, ZNF195, ZNF197, ZNF274, ZNF276, ZNF280D, ZNF292, ZNF30, ZNF346, ZNF35, ZNF37A, ZNF384, ZNF394, ZNF461, ZNF462, ZNF490, ZNF518A, ZNF567, ZNF584, ZNF592, ZNF599, ZNF608, ZNF618, ZNF638, ZNF664, ZNF687, ZNF692, ZNF74, ZNF776, ZNF786, ZNF79, ZNF875, ZSWIM5, ZYG11A

Column: supp_073353.119_Supplemental_Tab_S2.xlsx-MCF-7_CE-geneSymbol
Caption: Supplemental Material
Genes (1725): AARSD1, ABCA5, ABCB7, ABCD1, ABCD4, ABHD11, ABHD12, ABHD18, ABHD3, ABI1, ABL2, ACACA, ACAD10, ACBD5, ACBD6, ACER3, ACIN1, ACOX1, ACOX3, ACP1, ACSL3, ACSS2, ACTR3B, ADAM15, ADAM22, ADAMTSL5, ADCK1, ADCK5, ADCY6, ADGRL1, ADPGK, AGBL2, AGFG2, AGGF1, AGL, AGPAT1, AGPAT5, AGTPBP1, AHCTF1, AHI1, AKAP11, AKAP7, AKAP8L, AKR1A1, AKR1C2, ALDH3A2, ALDH3B1, ALG11, ALG13, ALG14, ALKBH6, ALS2, ALS2CL, AMBRA1, AMIGO2, AMMECR1L, AMOTL1, AMPD2, ANAPC1, ANAPC10, ANAPC11, ANKMY1, ANKRD10, ANKRD11, ANKRD26, ANKRD36, ANKRD36B, ANKRD36C, ANKRD49, ANKS6, ANO9, AOPEP, AP1G2, AP3D1, AP3S2, AP4B1, APAF1, APBB2, APEH, APH1A, API5, APLP2, APOOL, APPL2, ARAF, AREL1, ARFGAP2, ARFGEF2, ARFRP1, ARGLU1, ARHGAP12, ARHGAP17, ARHGAP32, ARHGAP44, ARHGEF1, ARHGEF10, ARHGEF10L, ARHGEF11, ARHGEF2, ARHGEF26, ARID4A, ARL13B, ARL16, ARL2, ARL5B, ARMC8, ARMCX5-GPRASP2, ARNT, ARRB2, ARVCF, ASAP2, ASB13, ASB9, ASPH, ASXL1, ATAD2B, ATAD3A, ATE1, ATF2, ATG10, ATG12, ATG16L1, ATG16L2, ATG4D, ATG9A, ATP13A1, ATP13A3, ATP2C1, ATP5F1C, ATP5MF, ATP6V1E2, ATP9A, ATP9B, ATPSCKMT, ATR, ATRX, ATXN3, AUH, AUP1, AURKA, AZIN1, B3GALNT2, BAG6, BAHCC1, BANP, BAZ1A, BAZ2A, BAZ2B, BBS1, BBS4, BBS9, BBX, BCAS1, BCAS3, BCL2L11, BCL2L12, BCL2L13, BCL2L2-PABPN1, BCLAF3, BIRC5, BIRC6, BLTP1, BMAL1, BMAL2, BMF, BMP2K, BORA, BRCC3, BRD1, BRD8, BRD9, BRF1, BRIP1, BRMS1, BRMS1L, BROX, BTBD7, C20orf96, C21orf58, C2CD2L, C2orf68, C2orf92, CA12, CACHD1, CACNB3, CALCOCO1, CALCOCO2, CAMLG, CANT1, CAP2, CAPN10, CAPN7, CAPN8, CAPRIN2, CARD19, CARD8, CARF, CARMIL1, CARS2, CASK, CASP6, CASP8, CAST, CASTOR1, CATSPERB, CBFA2T2, CBR4, CC2D1A, CC2D1B, CCDC122, CCDC125, CCDC138, CCDC150, CCDC159, CCDC18, CCDC50, CCDC77, CCDC88C, CCHCR1, CCM2, CCNDBP1, CCNH, CCNY, CCNYL1, CCP110, CCZ1B, CD2AP, CD44, CD46, CD47, CD99L2, CDC123, CDC16, CDC25A, CDC25C, CDC42BPB, CDC42SE1, CDK10, CDK11B, CDK16, CDK5RAP2, CDK7, CDKN3, CDS1, CENPA, CENPE, CENPI, CENPL, CENPT, CENPU, CEP104, CEP112, CEP131, CEP135, CEP162, CEP192, CEP290, CEP350, CEP41, CEP63, CEP83, CEP95, CEP97, CERCAM, CERS4, CERS5, CFAP119, CFAP144, CFAP20DC, CFAP44, CHCHD6, CHD3, CHD8, CHD9, CHDH, CHEK1, CHFR, CHID1, CHKA, CHMP1A, CHMP3, CHTF18, CIAO2A, CILK1, CIRBP, CIT, CIZ1, CKAP2L, CKAP5, CLASP1, CLBA1, CLCN3, CLCN6, CLDN15, CLK4, CLMN, CLN8, CLNS1A, CLPB, CMC2, CNIH4, CNN2, CNOT2, CNOT4, CNOT6L, CNOT8, CNPPD1, COA1, COA8, COBLL1, COQ6, COX20, COX5A, CPLANE1, CPLANE2, CPNE2, CPSF7, CRBN, CREBBP, CREM, CRIM1, CROCC, CRYBG3, CRYZ, CSAD, CSDE1, CSNK2A1, CSPP1, CSTPP1, CTBP2, CTTN, CUL9, CYBC1, CYRIB, CYTH1, D2HGDH, DAP3, DAPK2, DAZAP1, DBNL, DBR1, DCAF17, DCAF8, DCLRE1C, DCP1A, DCP2, DCUN1D4, DDHD1, DDHD2, DDR1, DDX11, DDX3X, DDX42, DDX55, DEF8, DENND1A, DENND1B, DENND3, DENND4B, DENND4C, DENND5A, DENND6A, DGCR6L, DGKD, DGKH, DGUOK, DHRS4, DHX29, DHX32, DHX35, DHX9, DIAPH1, DIP2C, DIS3, DIS3L2, DLG1, DMC1, DMTF1, DMXL1, DMXL2, DNAAF2, DNAJC10, DNAJC13, DNAJC14, DNAJC19, DNAJC27, DNAJC7, DNASE1L1, DNM1L, DNM2, DNMT3A, DNMT3B, DOCK5, DOCK6, DOCK7, DOP1A, DOT1L, DPH7, DPM1, DPP7, DPP8, DPP9, DPY19L1, DPYSL4, DRAM1, DRC4, DROSHA, DST, DTYMK, DUS1L, DUS2, DUS4L, DUSP16, DVL1, DVL3, DYNC2I2, DYNC2LI1, DYRK1A, E4F1, EARS2, ECHDC1, ECHDC2, ECT2, EDEM1, EEA1, EED, EEF1D, EFNA1, EFNA5, EFR3B, EHMT1, EHMT2, EIF2B3, EIF2D, EIF3H, EIF3I, EIF4B, EIF4G1, ELK1, ELK4, ELOVL1, ELP2, EMP2, EMSY, ENAH, ENPEP, ENTPD6, EPB41, EPB41L1, EPB41L5, EPG5, EPHA2, EPM2A, ERAP1, ERBB2, ERBIN, ERC1, ERCC2, ERCC6L2, ERLIN1, ERLIN2, ERMAP, ERMARD, ERO1A, ERP29, ESCO1, ESYT1, ESYT2, EVI5, EVL, EXO5, EXOC1, EXOC6, EXOC7, EXOSC8, EZH1, FAAH2, FAAP20, FAM111A, FAM13B, FAM168A, FAM193A, FAM3A, FAM76A, FANCB, FANCC, FANCG, FANCL, FANCM, FARSB, FASTK, FBRS, FBRSL1, FBXL16, FBXL19, FBXL20, FBXO22, FBXO32, FBXW11, FCHSD2, FDPS, FER, FERRY3, FEZ2, FGFR1OP2, FGGY, FHIP1A, FIBP, FIP1L1, FIRRM, FKTN, FLNA, FLOT1, FLOT2, FLRT3, FLVCR1, FLVCR2, FLYWCH1, FN1, FNIP1, FNIP2, FOXK1, FOXM1, FOXP1, FRYL, FUZ, FXR1, FYCO1, FYRD1, GABPB1, GALE, GALK2, GALNS, GALNT11, GANC, GAPVD1, GATAD2A, GBF1, GCNT1, GCSH, GEMIN2, GFM2, GIGYF2, GIPC1, GLB1, GLE1, GLMN, GLMP, GMFB, GNAS, GNB1, GNB1L, GOLGA2, GOLGA4, GOLM2, GOLPH3L, GOLT1B, GPATCH2, GPATCH8, GPBP1, GPBP1L1, GPCPD1, GPER1, GPHN, GPR107, GPR137, GRAMD1A, GRAMD4, GRIPAP1, GSTM3, GTPBP1, GTPBP8, GUCD1, GUK1, GYG2, HACE1, HACL1, HACL2, HAGH, HAUS1, HAUS6, HCFC1R1, HCFC2, HDAC11, HDIP1, HDLBP, HEATR3, HEATR6, HECTD2, HELZ, HEMK1, HERC4, HERPUD2, HES4, HEXD, HIBCH, HID1, HINFP, HIPK1, HM13, HMBOX1, HMGCL, HMGCLL1, HMGN1, HMGN4, HMGXB4, HNRNPDL, HNRNPH1, HNRNPLL, HNRNPM, HP1BP3, HPS1, HPS5, HRAS, HROB, HSDL2, HSF2, HSF4, HSPA14, IAH1, IBTK, IDE, IFI27L1, IFT122, IFT25, IFT81, IFT88, IFTAP, IGFLR1, IL17RA, IL17RB, ILF3, IMMP1L, IMPA1, IMPACT, INF2, ING3, INIP, INTS11, INTS14, INTS2, IP6K2, IQCB1, IQCE, IQCH, IQCK, IRAK1, IRAK4, IRF3, IRF7, ISCU, ISOC2, ISYNA1, ITGA3, ITGB1BP1, ITGB3BP, ITGB4, ITPRID2, ITSN1, IVD, JADE2, JMJD1C, JOSD2, KAT5, KATNIP, KCNN4, KCTD15, KCTD20, KCTD9, KDM4B, KDM5B, KDM6A, KIAA0040, KIAA0753, KIAA1217, KIAA1328, KIDINS220, KIF14, KIF16B, KIF18B, KIF1C, KIF23, KIN, KLC1, KLF3, KLHDC4, KLHL12, KLHL2, KMT2D, KMT2E, KMT5B, KMT5C, KNOP1, KNTC1, KPNA5, KTN1, L1CAM, LARGE1, LARP1, LARP4B, LATS2, LENG8, LETMD1, LIG1, LIG3, LLGL2, LMBR1, LMBR1L, LMO7, LONP1, LONP2, LPIN2, LPP, LPXN, LRCH3, LRCH4, LRIF1, LRP8, LRRC23, LRRC24, LRRC27, LRRC28, LRRC37B, LRRC42, LRRC58, LRRCC1, LRRFIP2, LRWD1, LSM14A, LSM14B, LSR, LSS, LTBP3, LTBP4, LTBR, LUC7L, LUC7L3, LUZP1, LY6E, LYPLA1, LYRM7, MACF1, MADD, MAGI3, MAGOHB, MALT1, MAN2A2, MAN2B1, MAN2C1, MANEAL, MAP2K4, MAP3K5, MAP4K3, MAP4K4, MAP7D1, MAPK12, MAPK3, MAPK9, MAPKAP1, MAPT, MARCHF3, MARCHF7, MARK2, MARK3, MAX, MB, MBD1, MBD6, MBNL1, MBTD1, MCCC1, MCCC2, MCM8, MCM9, MCOLN3, MDC1, MDM4, MDN1, MEAK7, MECP2, MED12L, MED16, MED23, MEGF6, MEIS1, MEIS2, MELK, MEMO1, METTL13, METTL22, METTL25, METTL26, METTL5, METTL6, MFF, MFHAS1, MFSD11, MFSD8, MIA2, MIB2, MICALL2, MICU2, MIER2, MINDY1, MIS18BP1, MKNK1, MKNK2, MKS1, MLLT10, MLLT3, MLLT6, MLPH, MMAB, MMS19, MNMIP1, MORF4L2, MPDU1, MPDZ, MPHOSPH9, MR1, MRI1, MRM2, MROH1, MRPL22, MRPL55, MRPS18C, MRPS28, MRRF, MRTFA, MSI2, MTERF3, MTERF4, MTF2, MTHFSD, MTMR1, MTMR11, MTMR12, MTMR14, MTMR2, MTMR4, MTRF1, MTUS1, MTX1, MTX3, MUC1, MVK, MVP, MYCBP2, MYL6, MYO15B, MYO19, MYO1B, MYO5B, MYO5C, MYO9A, MYOF, MZF1, N4BP2L2, NAA16, NAAA, NAB1, NAB2, NADSYN1, NAE1, NAP1L1, NAP1L4, NAPB, NBEAL1, NBEAL2, NBPF11, NCAPD3, NCOA1, NCOA3, NCS1, NDC1, NDE1, NDRG2, NDUFA5, NDUFAF5, NDUFB5, NDUFB6, NDUFV1, NDUFV2, NDUFV3, NEBL, NECAP1, NEDD4, NEK1, NEK11, NEK6, NEMF, NEMP1, NENF, NEU3, NFAT5, NFATC3, NFIB, NGEF, NGLY1, NIN, NIPAL2, NISCH, NIT2, NKTR, NME2, NME6, NMRAL1, NMT2, NOC4L, NOL8, NOL9, NOTCH3, NOXA1, NPC2, NPEPPS, NPHP3, NPM1, NPTN, NR1H3, NRBP2, NRCAM, NRIP1, NRM, NRP1, NSA2, NSD1, NSL1, NSMCE2, NSMF, NSUN2, NSUN3, NSUN4, NSUN6, NSUN7, NT5C2, NUBP2, NUCB2, NUDT22, NUMB, NUP35, NUP42, NUP43, NUP50, NUP54, NUP58, NVL, OBSCN, OCEL1, OFD1, OGFOD2, OGT, OPA1, OPN3, ORC1, ORC4, OSBPL7, OSBPL9, OTUD6B, OXR1, OXSR1, P2RX4, P3H4, P4HA1, PABIR2, PABPC1L, PACRGL, PACSIN2, PACSIN3, PAK1, PAPOLA, PAPOLG, PARD3, PARN, PARP16, PARP6, PARPBP, PAXX, PBX3, PBXIP1, PCBP2, PCBP4, PCCA, PCDH7, PCED1B, PCGF3, PCID2, PCK2, PCNP, PCNT, PCNX1, PCNX3, PCOLCE, PCYT2, PDCD11, PDE4DIP, PDE8A, PDE9A, PDHA1, PDK1, PDLIM2, PDLIM7, PDS5B, PDZD11, PEAK1, PER3, PEX7, PFKFB2, PFKFB4, PFKL, PGAP2, PGAP6, PGBD1, PGLS, PHACTR4, PHEX, PHF1, PHF12, PHF2, PHF3, PHKB, PHLDB1, PHYH, PI4KB, PIAS4, PIBF1, PICALM, PICK1, PIGK, PIGN, PIGP, PIGQ, PIH1D1, PIK3C3, PIKFYVE, PILRB, PIP4K2C, PITHD1, PKD1, PKIB, PKN2, PKP4, PLA2G12A, PLA2G15, PLA2G6, PLCB4, PLCG1, PLD3, PLEC, PLEKHA5, PLEKHA6, PLEKHA7, PLEKHA8, PLEKHH2, PLEKHM1, PLEKHM2, PLOD2, PLPP1, PLXNB2, PMS1, PNISR, PNKD, PNPO, POC1A, POC1B, POFUT2, POLA1, POLG, POLM, POLQ, POLR2D, POMT1, POT1, PPA2, PPFIA1, PPFIBP2, PPHLN1, PPIA, PPIE, PPIL2, PPIL3, PPIP5K2, PPM1K, PPM1N, PPP1R12A, PPP1R12B, PPP1R13L, PPP2R2D, PPP2R5A, PPP2R5C, PPP2R5D, PPP3CB, PPP4R3A, PPP4R3B, PPP5C, PPP6R2, PPP6R3, PRC1, PRCC, PRDM15, PREPL, PRKDC, PRKX, PRMT2, PRMT9, PROSER1, PRPF38B, PRPF40A, PRPF40B, PRR4, PRUNE1, PRXL2C, PSD4, PSMA3, PSMD5, PSME3IP1, PSME4, PSMG4, PTAR1, PTBP2, PTCD3, PTEN, PTK2, PTK6, PTPDC1, PTPN3, PTPN4, PTPRF, PUF60, PUM1, PUS7L, PUSL1, PVR, PWWP2A, PWWP2B, PXMP2, PYROXD1, QSER1, QTRT2, R3HCC1L, R3HDM2, R3HDM4, RAB11FIP1, RAB11FIP2, RAB1A, RAB29, RAB3IP, RAB5C, RABGEF1, RABL3, RACK1, RAD17, RAD51, RAD51AP1, RAD51B, RAD51C, RAD54L, RAF1, RALBP1, RALGAPA2, RALGPS1, RANBP17, RANBP3, RAPGEF1, RAPGEF6, RARG, RARS2, RASA2, RASEF, RASSF7, RASSF8, RBBP5, RBCK1, RBM14-RBM4, RBM19, RBM3, RBM4, RBM41, RBM5, RBMX, RBSN, RCOR3, RDH13, RDM1, RECQL, REEP4, REL, REPS1, RER1, RERG, RETSAT, REV1, REV3L, RFC3, RFC5, RFNG, RFWD3, RFX5, RFXANK, RGS19, RHOQ, RHOT1, RHPN1, RIC8B, RIN2, RMDN1, RNASET2, RNF111, RNF115, RNF216, RNF38, RNFT1, RNH1, RNMT, RO60, ROBO1, ROGDI, RPAIN, RPL17, RPP30, RPP40, RPRD1A, RPRD2, RPS19, RPS25, RPS6KA3, RPS6KA4, RPS6KA6, RPS6KB2, RPS6KC1, RPS9, RRAGB, RRBP1, RRP15, RSRC2, RSRP1, RTF2, RUBCN, RUFY2, RUSF1, RWDD3, SAMD11, SAP130, SAR1B, SAT2, SAXO6, SBF1, SBF2, SBNO1, SCAMP1, SCAMP4, SCARB1, SCFD1, SCP2, SCRIB, SCRN2, SDAD1, SDHC, SDK1, SDR39U1, SDSL, SEC11A, SEC16A, SEC31A, SELENBP1, SEMA3C, SEMA4B, SEMA6C, SENP5, SENP6, SEPTIN10, SERP1, SESTD1, SETD5, SETD6, SETDB2, SETMAR, SF1, SFI1, SFSWAP, SFXN2, SGCB, SGMS1, SH2B1, SH3D19, SHARPIN, SHCBP1, SHFL, SHKBP1, SHPRH, SHROOM2, SIDT1, SIDT2, SIGMAR1, SINHCAF, SIPA1L1, SIRT5, SIX5, SKA3, SKIC2, SLC22A17, SLC25A13, SLC25A14, SLC25A23, SLC25A26, SLC25A29, SLC25A39, SLC27A3, SLC29A2, SLC29A4, SLC2A13, SLC30A5, SLC30A6, SLC30A7, SLC30A9, SLC35A3, SLC35B3, SLC35D2, SLC35E2B, SLC37A3, SLC37A4, SLC38A9, SLC39A9, SLC3A2, SLC44A1, SLC46A1, SLC4A7, SLC50A1, SLC60A2, SLC66A3, SLC67A1, SLC6A8, SLC7A2, SLC7A6, SLC8B1, SLC9A7, SLC9D1, SLCO4A1, SLMAP, SMARCC2, SMC5, SMC6, SMDT1, SMG1, SMG6, SMG7, SMG9, SMYD3, SNAPIN, SNRNP25, SNX13, SNX14, SNX15, SNX16, SNX29, SNX7, SOCS4, SOCS7, SOD1, SOS2, SP110, SPAG5, SPATA7, SPEF2, SPEN, SPG7, SPIDR, SPINDOC, SPINT1, SPIRE1, SPNS2, SPOP, SPPL2B, SPTAN1, SPTLC1, SRBD1, SREBF1, SREK1IP1, SRGAP2B, SRP54, SRPK1, SRPK2, SRRM1, SRSF3, SRSF6, SRSF7, SS18L1, SSBP2, SSH1, ST13, ST3GAL1, ST7L, STAC3, STAG2, STARD10, STARD3, STARD4, STARD5, STAT5B, STIM2, STK3, STK36, STRBP, STRIP1, STX18, SUCO, SUGT1, SUMF2, SUN1, SUPT20H, SUPT4H1, SUZ12, SYCP2, SYMPK, SYNE2, SYNJ2BP, SYT1, SYTL2, SYTL4, SYTL5, SZRD1, TACC2, TACC3, TADA2A, TAF1, TAF11, TAF15, TAF1C, TANC2, TANGO2, TAPBP, TARS3, TASOR2, TBC1D12, TBC1D23, TBC1D30, TBC1D31, TBC1D32, TBC1D7, TBCK, TBL1XR1, TBX2, TCAIM, TCEA2, TCEAL4, TCF25, TCIRG1, TCOF1, TCP11L2, TCTN1, TDRD5, TEAD1, TESK1, TESK2, TET2, TET3, TEX10, TEX22, TEX30, TFAM, TFDP1, TFDP2, TFIP11, TGS1, THADA, THAP12, THAP5, THAP6, THEM4, THOC1, THOC2, THSD4, THUMPD2, TIMM23B, TIMM8B, TINF2, TK2, TLE1, TLE2, TLE4, TLK2, TM2D1, TM7SF2, TM7SF3, TMC4, TMC6, TMCC1, TMCO6, TMEM106C, TMEM11, TMEM131, TMEM134, TMEM14B, TMEM165, TMEM18, TMEM184A, TMEM192, TMEM205, TMEM222, TMEM25, TMEM259, TMEM260, TMEM263, TMEM39A, TMEM44, TMEM51, TMEM62, TMEM63A, TMEM64, TMEM67, TMEM87B, TMEM94, TMPO, TMUB2, TMX3, TNFAIP1, TNFRSF12A, TNRC6A, TOGARAM1, TOM1, TOM1L1, TOMM20, TOP1MT, TOP6BL, TOPBP1, TP53BP1, TP53I13, TP53I3, TPD52L2, TPM1, TPP2, TPRA1, TRA2A, TRAF3, TRAK2, TRAPPC4, TRAPPC9, TREX2, TRIM16, TRIM23, TRIM25, TRIM26, TRIM27, TRIM33, TRIM37, TRIO, TRIP4, TRIT1, TRMT1, TRMT10B, TRMT13, TRMT2B, TRNAU1AP, TRPM4, TRPM7, TRPS1, TRPT1, TSC2, TSC22D4, TSEN2, TSLIG3C, TSNAX, TSPAN4, TTC23, TTC31, TTC38, TTC8, TTLL3, TUBD1, TUBGCP5, TUSC3, TUT7, TXNDC16, TXNRD1, TYSND1, U2AF1L4, U2SURP, UAP1L1, UBA3, UBE2A, UBE2B, UBE2C, UBE2D4, UBE2V1, UBE3A, UBR1, UBTF, UBXN2B, UCHL5, UEVLD, UGCG, UGP2, UIMC1, ULK1, UNK, UPF3B, UQCC2, USF2, USP12, USP15, USP24, USP25, USP28, USP3, USP30, USP32, USP34, USP40, USP45, USP8, UXS1, VCF1, VDAC2, VEGFB, VEZT, VIPAS39, VKORC1, VPS26C, VRK1, VRK3, VTI1A, WAC, WARS2, WASHC2C, WASHC4, WDCP, WDFY3, WDR19, WDR27, WDR35, WDR41, WDR44, WDR48, WDR54, WDR59, WDR70, WDR76, WDR90, WDSUB1, WIPI2, WNK1, WSB1, XIAP, XPA, XPNPEP1, XPO1, XPO4, XPR1, XRRA1, YAF2, YIPF1, YLPM1, YPEL3, YPEL5, YWHAZ, ZBTB1, ZBTB11, ZBTB25, ZBTB38, ZBTB49, ZC3H11A, ZC3H13, ZC3H18, ZCCHC8, ZCWPW1, ZDHHC13, ZDHHC20, ZFAND6, ZFYVE16, ZFYVE19, ZHX3, ZMYM1, ZMYM3, ZMYM5, ZNF106, ZNF140, ZNF143, ZNF185, ZNF195, ZNF2, ZNF211, ZNF213, ZNF226, ZNF23, ZNF232, ZNF251, ZNF254, ZNF263, ZNF273, ZNF274, ZNF280C, ZNF280D, ZNF283, ZNF329, ZNF33B, ZNF343, ZNF395, ZNF418, ZNF449, ZNF45, ZNF451, ZNF512B, ZNF516, ZNF517, ZNF518A, ZNF519, ZNF550, ZNF558, ZNF561, ZNF589, ZNF607, ZNF611, ZNF619, ZNF664, ZNF714, ZNF780B, ZNF783, ZNF821, ZNF862, ZNF875, ZNHIT1, ZRANB2, ZSCAN32, ZSCAN5A, ZWILCH, ZZEF1

Column: supp_073353.119_Supplemental_Tab_S2.xlsx-A549_MXE-geneSymbol
Caption: Supplemental Material
Genes (242): AARSD1, ABHD5, ABI1, ACP1, ADAM15, ADAM32, ADAP2, AFAP1L2, AFMID, AGAP3, AKR1C2, ANKS3, ANO6, APEH, APOO, APRT, ARHGAP4, ARIH2, ASPH, ATF2, ATG10, ATG4B, ATR, ATRNL1, BABAM2, BARD1, BCAS1, BCL2L1, BTBD7, CALU, CANT1, CAPN12, CAPRIN2, CASK, CAST, CCDC163, CCDC91, CD46, CDC45, CDK10, CDK5RAP1, CEP152, CEP192, CERS4, CFAP263, CHEK2, CNOT8, COL4A5, COL5A2, COP1, CRIM1, CSGALNACT1, CTTN, DCTN2, DDX55, DENND1B, DENND5B, DIAPH3, DIPK1A, DNAJC4, DOCK1, DPH5, DPP8, DTNB, DUSP22, EIF2AK1, ELP3, ENOSF1, ENOX2, EPB41L1, EPN1, ESCO1, ETV4, EXO1, EXOC6, FADS1, FAM13A, FANCL, FER, FGGY, FOXM1, FOXN2, FRMD3, GARNL3, GCOM1, GEN1, GKAP1, GLS, GPATCH2L, GPD2, GRK3, GSDMB, HACE1, HACL1, HAT1, HAUS2, HEATR6, HIKESHI, HIPK3, HSD11B1L, HSF4, IFI27L1, IFTAP, INPP4B, ITGB1, KAT6B, KBTBD2, KIFC3, KRABD5, KTN1, KYNU, LARP4, LDLRAD4, LMO7, LPP, LSM14B, LUC7L3, MAPKAPK5, MED6, MEF2A, MEGF6, METTL8, MGLL, MLH3, MPDU1, MTFR1, MTUS1, MYO1B, MYO5C, N4BP2, NBPF12, NCOA2, NDUFA10, NEDD4, NEMF, NIPA1, NPEPPS, NRIP1, NTN4, OCIAD2, ODF2, OGG1, OPN3, PAPOLA, PARPBP, PDE8A, PDE9A, PDS5B, PDXDC1, PGAP2, PHLPP2, PICALM, PIGF, PLAGL1, POLL, PPFIA4, PPIA, PPP2R3C, PPP6R3, PRKRIP1, PRMT5, PRUNE1, PSPH, PTK2, QTRT2, RAB11FIP2, RAB18, RAD50, RAD51D, RAD54B, RALY, RASA2, RBM34, RBSN, RCC1L, RIC1, RIPK1, RRAGD, SAXO6, SCMH1, SDCCAG8, SEC24B, SEC31A, SEMA4F, SENP2, SENP5, SEPTIN10, SETD5, SHMT1, SLC25A13, SLC25A14, SLC25A35, SLC71A1, SLMAP, SMUG1, SPAG1, SPATS2L, SPPL2A, SRSF11, ST7L, STAG1, STAM2, STT3B, SUPT3H, SUPT6H, SYTL2, TBC1D5, TCP11L1, TEAD1, TEAD2, THOC2, TIMM9, TLK2, TMCO4, TMEM14B, TMEM164, TMEM179B, TOP6BL, TPGS2, TPM2, TRIM5, TRMT2B, TSPAN14, TTC3, TUBD1, UBLCP1, UBXN6, UQCC1, UROS, USP32, VPS13B, WAPL, XPO6, YIPF4, YME1L1, ZBTB35, ZNF106, ZNF195, ZNF33A, ZNF346, ZNF561, ZNF562

Column: supp_073353.119_Supplemental_Tab_S2.xlsx-MCF-7_MXE-geneSymbol
Caption: Supplemental Material
Genes (436): ABCB7, ABCB9, ABCC1, ABCD4, ABI1, ACAA1, ACAD10, ACAP2, ACTR10, ADAM15, ADCY6, AK4, AKAP13, AKAP9, ALG5, ALG8, ALKBH6, AMMECR1L, ANKLE2, ANKMY1, ANKRD11, ANKRD23, ANKRD26, ANKS3, ANO6, ANO9, AP1AR, AP1G2, APPL1, ARB2A, ARFGAP2, ARFGEF1, ARHGAP12, ARHGEF7, ARMC8, ATAD1, ATE1, ATG4D, ATP7B, ATXN3, AUP1, BARD1, BCAS1, BCAS3, BCL2L13, BLTP1, BPTF, BRIP1, BTAF1, BTN2A2, C2orf92, CALU, CAMSAP1, CAP2, CAPN7, CARD19, CARF, CASK, CAST, CCDC159, CCDC7, CCM2, CCNT1, CD44, CD99L2, CDC27, CDC42SE2, CDK19, CDK7, CENATAC, CENPN, CEP135, CEP43, CEP95, CHD9, CHEK2, CHFR, CIP2A, CNOT2, CNPPD1, CORO1B, CPAP, CPLANE1, CPSF7, CPT1A, CRCP, CREB3L4, CRLS1, CRTC2, CSDE1, CSNK1A1, CSNK1G3, CUX1, DAZAP1, DBNL, DCLRE1C, DDX55, DENND3, DGUOK, DHTKD1, DHX57, DLG5, DMC1, DMKN, DMXL1, DNAH14, DNM2, DPM1, DPP3, DPP8, DRC4, DYNC2LI1, DZIP3, EDEM2, EHMT1, EIF2AK4, EIF4B, EIF4G1, ELOVL1, ELP2, ENDOV, ENOSF1, EOLA2, EPB41, EPB41L1, ERCC6L2, ETNK1, EXOC7, FAM111A, FANCA, FKBP1A, FKTN, FLOT1, FNIP1, FOXA1, FOXP1, FRMD8, GATAD2A, GBF1, GMPS, GNB1, GOLGA1, GPHN, GSPT1, HACL1, HAGH, HEATR5A, HEMK1, HM13, HMBOX1, HMGN1, HNRNPC, HNRNPDL, HNRNPH1, HNRNPM, HPS5, HSDL2, HSF4, IBTK, IFI27L1, IFT122, IGF1R, IL17RC, INIP, INO80, INPP5A, INTS2, INTS9, IQCK, IRAK1, ISYNA1, ITGB3BP, JARID2, KATNBL1, KIAA0753, KIF23, KIF27, KLC4, KLHL12, KLHL2, KNL1, KRIT1, KTN1, LARGE1, LARP1B, LDLR, LIN54, LLGL2, LNPK, LRCH1, LSM14B, MADD, MAP4, MAPK8, MAPKAP1, MAPKAPK5, MAPKBP1, MAPT, MARK3, MBD1, MBD5, MBNL1, MDM4, MEF2A, MEGF6, METAP2, METTL26, METTL5, MFF, MFSD8, MICA, MINDY2, MIPOL1, MIX23, MKNK1, MPND, MREG, MRNIP, MSI2, MTHFSD, MUC1, MYO15B, MYO9A, MYSM1, N4BP2L2, NADK, NADSYN1, NASP, NCOA3, NEU1, NF2, NINL, NPEPL1, NQO1, NRCAM, NSA2, NSD1, NT5C2, NUMB, NUP214, NUP54, NUSAP1, OFD1, OGDH, OLA1, OLFML2A, OSBPL9, OXNAD1, OXSR1, PARP6, PDE8A, PDE9A, PDK1, PDS5B, PDSS2, PFKFB4, PHF3, PHTF1, PHYKPL, PICALM, PIH1D1, PKIB, PKP4, PLEKHA5, PLEKHA6, PLEKHB2, PLEKHG3, PLOD2, POC1B, POLM, PPFIA1, PPIL3, PPP2R5C, PPP6R3, PRKAG1, PRKRIP1, PRPF18, PRPF3, PRPF40A, PRPF6, PTBP2, PTCD2, PTEN, PTGR2, PTPN3, PTPN4, QSOX1, RAB5A, RAB6A, RABL3, RAD17, RALGPS1, RANBP17, RASA1, RBFA, RBM25, RCOR3, RER1, RFXANK, RHPN2, RMDN1, RMND1, RNF13, RNF19A, RNF216, RO60, RPAIN, RPAP1, RSRC1, RUFY2, SAMD11, SCAMP1, SCARB1, SEC16A, SEC31A, SELENBP1, SEMA3C, SENP6, SETD2, SFT2D2, SFXN2, SIPA1L1, SKA3, SLC30A5, SLC30A6, SLC35B3, SLC35D2, SLC35E3, SLC37A3, SLC38A9, SLC39A13, SLC66A3, SLC7A6, SLC9A2, SLC9D1, SLMAP, SMAP1, SMARCC1, SMG1, SMIM7, SNX13, SNX14, SNX5, SNX7, SOS1, SPAG1, SPAG4, SPG11, SPOP, SRSF7, SSBP2, ST7L, STK25, STRN3, STXBP2, SULF2, SUMF2, SUN1, SYCP2, SYTL2, TAB3, TAF11, TANGO2, TARS2, TASOR2, TBC1D32, TC2N, TCHP, TEAD1, TENT2, TESK2, TFDP2, THAP12, TLE1, TLE2, TLK2, TM7SF2, TMC4, TMCC1, TMEM116, TMEM147, TMEM14B, TMEM25, TOM1L2, TPD52L2, TPX2, TRA2A, TRIM25, TRIM37, TRMT2B, TRPM4, TRPM7, TRPS1, TSC2, TSC22D2, TSC22D4, TTC6, TTLL5, TUBD1, TXNDC11, UBE2B, UBE2Q2, UBE2V1, UBE2V2, UBE3A, UBE3C, UBR2, UBR5, UGCG, UGP2, UMAD1, USP32, USP4, VEGFB, VPS13B, WASHC3, WDR41, WIPF2, WRAP73, XPNPEP3, XPO1, YME1L1, ZC3H18, ZDHHC13, ZDHHC20, ZDHHC7, ZMYM5, ZMYND8, ZNF106, ZNF160, ZNF263, ZNF277, ZNF33B, ZNF438, ZNF721, ZZZ3
